Paper: PMC10793674
Source: Rummagene, which extracts columns of genes from supplementary tables. Genes are given as human symbols even where the study used another organism, and not in the table's order.

Column: KEPI_19_2299045.nxml-Table_3-NearestGene
Genes (14): C6orf62 CTNND2 DCK GNG8 KCNA4 KRABD3 LDHD MAL PLEC PODXL RNF135 SERBP1 TBC1D23 ZNF564

Column: KEPI_19_2299045.nxml-Table_4-NearestGene
Genes (16): ACACB DENND1B EFCAB12 FGF9 GIGYF2 HOXB9 LMF1 MAP4K3 MARCHF1 RTBDN SLC17A7 SLC1A3 SOX1 SOX14 TCEA1 ZC3H3

Column: KEPI_19_2299045.nxml-Table_5-NearestGene
Genes (17): C1orf159 COL3A1 EFNA2 FBLIM1 GPX7 HACL1 MBP MED13L MRPL41 OR8B8 RADIL RNF135 SAMD12 SMIM15 TWNK UHRF1 ZNF510

Column: KEPI_19_2299045.nxml-Table_6-NearestGene
Genes (14): BTRC CLDN14 CREBBP LOXL1 MOB2 MTMR3 PGLYRP3 PRDM16 RNF13 ROR1 SCAP SLC39A14 TSPAN9 ZDHHC11

Column: KEPI_A_2299045_SM6064.docx-0-Unnamed_13
Genes (15): DSN1 FAM228B HNRNPA1L2 HNRNPLL INPP5E IRF6 KCNAB2 KCTD15 MAN2B2 MKX NEIL2 SBNO2 SORCS2 SPNS2 TXNRD2

Column: KEPI_A_2299045_SM6064.docx-1-Unnamed_12
Genes (8): BCL11B CCDC97 HILPDA ICAM5 KLHL1 MUSTN1 OPCML TET3

Column: KEPI_A_2299045_SM6064.docx-2-Nearest_Gene
Genes (10): ALK FAM81B MAD1L1 MARCHF1 MRGPRX4 NAP1L4 PRSS37 SOX1 ZGLP1 ZNF776

Column: KEPI_A_2299045_SM6064.docx-6-Nearest_Gene
Genes (9): ATAD3C COL3A1 CPT2 JAZF1 MMD PCYT1A PHOX2B PLCXD3 SATB2
